Paper: PMC12134748 (part 1 of 4)
Source: Rummagene, which extracts columns of genes from supplementary tables. Genes are given as human symbols even where the study used another organism, and not in the table's order.

Column: cir-24-0746_table_s2_suppst2.xlsx-DMP_K562_p_vs_mag_iso_c-gene
Genes (696): FIP1L1 DAAM1 TNIP3 CPQ ETV7 AHCYL2 R3HDM1 GPR183 CELF1 NCOA3 CDK5RAP2 EPS15 QTMAN SEPTIN11 ITK ZNF236 BACH2 DRC9 PLXNC1 CAMTA2 DOCK10 WWOX RFX7 DNAAF9 EHMT1 HDC STK4 MCOLN2 CRAMP1 VPS45 PLEK PTPRJ CLEC16A TYW1B CCR7 ABHD15 AFTPH LYPD6 WDR35 RYR1 CD226 RAB30 SREK1 HEATR5A CCR2 NFIL3 UBAC2 DDX4 PLEKHA7 LIPF XYLT1 LYN IL19 TNIK KCTD19 NIN COQ2 UBE3A FAM13A BIRC2 SHB NTSR1 MBP ZNF292 KIF3C TESPA1 NEB PRKCH MYCBPAP PEBP4 BMP7 KLHL6 CNOT2 FOXM1 PLCB1 APLF MAML3 MSH3 LY86 MAPK1 STPG1 PTPDC1 ATAD1 NIPAL4 PHF12 TBR1 RNF170 RUNX1 DHTKD1 NUAK1 CAMSAP2 DNAJC15 RBM33 SPATA2 GTF2E2 TG MIDEAS RUNX3 GSAP STRN RSPRY1 RIC8B TRAF6 PLEKHG1 KICS2 GXYLT1 ARSG PRORP BMAL2 IL1R1 PIGL AUP1 GALM HIVEP2 ST8SIA4 PIK3R5 TCF12 PREX1 DTNB LRBA MYO1G ATF3 SMAD3 USP53 ANKRD10 FNBP1 UST SH2D1B FBXL13 USP15 TXLNB FOXP1 IL36R WASF2 CYRIB IBTK IL18RAP PLEKHN1 ABCD2 FCRL4 PCCA IL7R AHRR SLC1A2 INTU EHF CD47 IL1R2 WNK1 FDX1 CCDC82 DNAI2 PRKCA CCL5 CYB5R4 HKDC1 ANO6 MRTFA KDM4C TACC1 CUX1 OR6Q1 JCAD SORL1 ELMO1 FAM167A MYO18B TAF1B CTNNBIP1 WASL DOCK2 GYG1 CCDC174 ADAM32 CAMK1D BTBD9 NOP58 EFHB BFSP1 VIRMA PDCD1LG2 PIK3AP1 NXPE3 MTAP ARPP19 NCALD CEP135 PTP4A2 RAB8B PC IL23R TGFBR3 ORC2 HDAC4 DMAC2L CWC27 RHOH CTNNBL1 PSPC1 PDE4D KMT2A CDK6 MAK CLNS1A KIF13B FOXO3 ATPAF2 HIPK2 GPHN FCSK LRIG1 TRPS1 DCAF5 ETV6 CEP83 NASP LIPA NCK2 UBASH3B B4GALT1 NFKB1 LARS2 MAP6 ATP8A1 CDK14 SPAG9 TASOR PLD1 ITGB1 GRIN2A SRGAP3 TGFBRAP1 PMEPA1 RRP1B UBE2L3 KLF12 ZEB2 TMEM260 ALPK2 MSL2 YWHAZ ZCCHC7 NIBAN1 THSD4 F5 CUBN BCL2 EZH1 CYTIP WDR70 SSH1 IGF2R GPD2 DPP4 ASB4 SGPL1 METAP1 ATP6V0A2 BCL2L11 MBNL1 TBC1D4 SLC16A4 TPMT RPS6KA5 PIK3R6 FHIP2A FBXL3 CATSPERT TMEM123 SPRED2 TNFRSF19 SH3RF3 CFAP20DC USP2 FAM53B LDLRAD4 NOTCH2 BPNT2 CHST11 NCOA2 CPSF6 FNIP2 CLIP1 ATP8B4 MAML2 CD96 MICU1 HSPA1L MARCHF10 ABCA13 PIK3R1 ZC3H14 ITCH CLYBL ACTA2 NCAPH JAK1 YWHAQ ST7 HDAC3 ANKRD11 ENOX1 SNX13 IL5 SRFBP1 NUMB MFHAS1 SLC12A8 SCAMP1 ZNF638 HIP1 ALKBH1 GMDS AGFG2 RASGRP3 LPP ANKRD46 RREB1 AUTS2 SBNO2 PHF11 NAA25 SPATS2L NCKAP1L MIX23 LDLRAD3 RYBP CD59 JAZF1 B4GALT5 LONRF1 LPGAT1 CBLB CRK CDC42EP1 CCND3 PRPF3 BUD13 SLC27A2 ARHGAP12 PROM1 TRAF7 SIK3 LGALS1 MCM10 SLPI ANTXR2 PRKCB TGFBR2 ARSB CD300A EVI5 LZTFL1 BMPR1A SLC51A CWF19L1 CFAP251 EZH2 FBXO25 NPAT AKT3 GKAP1 JCHAIN ZNF518A PLAGL1 RRAGB VGLL4 MEF2C ATE1 NAV2 SINHCAF ADA2 RABGAP1L SMURF1 LIMA1 IL12RB2 PPP3CA PIWIL2 SMAD7 PACS1 MLLT3 SMCO4 PTEN MAPKAPK2 ABTB2 FLI1 TOX RPTOR RAD51B PFDN1 HHAT PPP1R7 RNF169 MOSMO TAMM41 STRIP2 CYFIP2 RRAGC TOX2 RAB29 HDAC9 FAM107B CCNY PECR TM9SF2 ANKRD22 MTMR2 LAMA3 CADM1 SUPT3H CAMK4 JAKMIP1 PSMB8 TET2 WWTR1 AASDHPPT PFKP PUS10 SLC22A23 ARAP1 RAP2A FHIT SMG6 SETDB2 XPO6 YWHAE DACH1 NID1 TNFSF4 GAS7 VPS13D PBRM1 ST3GAL1 STX6 DDX10 ELP3 PELI1 DNAL1 CAMK2D SEM1 ZNF407 RARG NSMCE2 RAB3GAP2 ITSN2 RAP1GAP2 AOAH KCNN4 FBXW11 VIT ZBTB20 HABP4 SLC1A4 CCR5 TMCC3 GCNT1 RSRC1 RBM20 MTM1 BTAF1 EXT1 IL1RAP ARHGAP32 KIF1C RRP12 GALNT5 LEF1 TBATA MMP20 OXR1 DNM3 ANGEL2 SLIRP ZMPSTE24 SENP5 ADAMTS6 BCAS3 PIP5K1B CASP7 ASAP1 RNF145 CEP112 CXCL13 RIMS2 PLEKHO2 ZFAND3 SRPK2 NAMPT MED1 SCAF4 DAB2IP KANSL2 TRIP4 AIM2 MACROD2 AHR ARGLU1 TRAF3 PSMA6 TRAPPC9 DAPP1 L3MBTL4 TANC2 NUP210L VOPP1 POFUT1 TMEM68 DOCK5 CREB3L2 TMEM266 GRHL1 ANGPT1 FKTN KLF7 PPP3CB CORO1C ITGAE TAB2 BIRC6 NCOA6 ATXN1 MELK SHLD1 COTL1 PAFAH2 SLC12A6 KIF3B BATF3 STAT5B PHIP KAT2B ZNRF1 ZBTB32 ARID5B TPRG1 CLIP4 SNX29 LTN1 CEP192 TLK1 RAP1GDS1 SPECC1L GALC CD44 CDKAL1 TRIO TTLL5 RAB44 TXNDC11 RAD50 PYROXD2 GRHL3 TENM3 ALG9 PRKCE SAR1B CCDC146 THADA TMEM67 AHI1 CUL3 EXOC2 GPATCH2 TULP4 RGS3 PTCD2 SAMSN1 DOP1A CD274 RBM22 FILIP1L PRMT3 TRERF1 ABLIM1 BAALC SMC6 UTRN PRDX5 SEPTIN9 ILRUN USP10 TMEM38B STAT3 LRRC20 POLK DYRK1A RASA2 BCAR3 LATS2 XRN1 SENP6 ME1 IPO11 PHF20 POC1B PDIA6 FUT8 DENND4A SNX27 ERCC6L2 MYO9A NME7 FSD1L C2 POLE2 NSMAF FBH1 NDE1 MCU ELOVL6 ARHGAP15 SGMS1 XRCC5 SMURF2 EPB41 TCF4 ZNF827 BCAT1 PPTC7 SP140 UBE2Z DR1 MAP3K20 TMEM131 SAMD4A AIP FAM193A CSAD SMIM3 NCOA7 SH3RF2 FAS RIN3 TBC1D19 HRH1 INPP4B JARID2 TTF2 ARAP2 ZGPAT NR3C1 ROCK2 POLI NFATC2 PGS1 TMEM156 EBPL PIEZO1 GALNT12 GRAMD2B MAP3K14 LSM14A PRIM2 PLCXD2 HIBCH RFTN1 PREP IKZF1 IL2RA CTIF SYTL3 RERE MREG EIF3J DENND3 EXOC4 UBE2V1 WDR1 ZPBP2 GNA13 HSD17B8 BACH1 TNRC6B BAG4 ARIH2 CREG1 STK24 LIMD1 ETNK1 RAB7A BRD1 MCF2L2 CSNK1G1 GNB1 VSTM4 RALA TNFRSF8 CRTC3 CTSC VMP1 STAU2 LMO7 PDE4B PPP1R1C INTS3 CYTH3

Column: cir-24-0746_table_s3_suppst3.xlsx-DEG_K562_exp_p_vs_mag_iso_c-Ensembl
Genes (2149): USP18 APBA1 ZNF852 CHD6 CEP19 ZNF44 DIPK1A SLC19A1 AGPAT3 ZMYM1 SMKR1 DNAJC6 PINLYP ADCY3 LOC400499 ARHGEF33 TPST1 SEC14L1 FH TNRC6C PDLIM2 FRMD4B MYRF ADAM19 FAM222A RRM2 RAVER2 SLC26A6 NCF1 RPL22L1 FDFT1 ZNF599 EVI2A KPNA5 SPHK1 EDEM1 PTCH1 IDE SCD RBPMS2 ASB2 BEX5 GOLGA6L9 ZBTB10 BZW2 HNRNPLL DERL3 CCDC80 MYL6B TNF SLC25A42 H1-4 ELOVL6 MARCHF3 C2CD4D MAPK8 DMTN LRRC25 RTN2 KRTCAP3 BTN3A1 WDR4 CD160 JMY FGD3 ROR1 SYPL1 ARRDC4 JUP ACVR1B CDK2AP1 TK1 BHLHE40 MYO1G AMZ1 HLA-DRA FILIP1L C10orf143 TIMM8A LGALS4 CASTOR2 UST B3GAT1 MATN2 GKAP1 NINJ2 SNX16 EGR2 VCAM1 CYTL1 LMO7 MTHFD1 HMHB1 ZNF415 AHCY CMKLR1 CD101 MAP2K5 CIMAP1B HEMGN CD226 CCND3 CYCS TMEM38A SGSH C13orf46 ARVCF PGK1 KANK3 FMOD EGFL6 DLEC1 AFAP1 DMRT1 XKR8 HSD3B7 GNAI1 PRKAG2 JAML ZNF677 NAT14 XCL1 ZNF229 ERI1 NABP2 CNR2 CLCF1 ITGA6 S1PR2 NADK2 TNRC18 PCED1B CFAP263 FASN ZNF541 GALNT2 PCSK6 DNAJC28 RASD2 CAPS VPS9D1 MANF SMAD1 ZFYVE28 TBXA2R ACSS2 EGR4 NEK6 RASGRP3 RAI14 ETV1 KCTD6 PTGER1 PODN CXCL16 BTBD8 CAPRIN2 NUGGC EVC2 ENPP5 SIGLEC7 CD38 PPARG ASTL RAB33A GLA PRSS57 SH3BP4 PIM1 TOX2 ZNG1F TENT5C PLOD1 FES BAK1 MAST1 HSPD1 AKAP12 TSLIG3A MAP3K20 ITPRIPL2 NAGLU F8 ARRB1 PGBD1 MB B4GALNT1 PTPRE BEX2 PRAG1 MUC20 SV2A LOC101929614 ADCY9 ZNF569 WARS1 ZNF491 ACAT1 GPNMB TMEM98 SURF6 DZIP1 RNF166 PLGLB1 LIF CDK20 TMED8 TRIM3 ZBED11 STRBP SNPH BTK TGFBR3L ERCC6 ZNF572 ESPN TNC LAMP1 DOCK1 PTMS ZNF354B TLE2 CEP126 APOL4 CD8A ZNF493 ZNF442 IFNGR1 PDIA6 SYNE2 EVI5L KRT2 TIAM1 BEX4 SPATA2L C1QTNF3 ARHGAP26 GLP1R BRD3 CHEK1 GPR155 SFXN1 RHBDF1 PPIF SDC4 PHGDH TMCC2 SELENON MYOF AMIGO2 RNFT1 BCL6B RNF152 PLTP MAP7 IL23R SCUBE3 STARD6 FOXO3 SLC15A3 SKI LHFPL2 RILPL2 SGSM2 MIMS2 LATS2 ALPK1 PYCR1 PGBD2 ZNF704 MRPL23 C4orf50 DYRK1B CACNA2D2 CARNS1 MAPK6 KLHL29 MYH3 RND1 ZNF600 CEND1 RUNX3 MRPS28 TMA7B SYNE3 BMPR2 ANKLE1 TRPS1 BMP8B ZSWIM5 FKBP4 FAAH ENPP2 ENPP7 ZNF274 MTHFS TNFSF14 FUT7 BCL2L15 CYSLTR1 AUTS2 SIGLEC5 SLC39A7 PROS1 CCDC180 ADD2 UAP1L1 DLL3 SOX4 CCR7 ZG16B SACK1G OSBPL7 JAG2 IFNG C15orf61 SORBS2 CACFD1 BNC2 LRP8 HLA-DQB1 OR10A2 CD70 GPR83 GCNA TTC24 PHLDB1 PRKD3 RAB31 MGST1 EEIG1 BEND6 COTL1 GM2A DDR1 PTTG1 SCN9A NID2 ZPR1 PTK2 SMURF2 UCP3 KLF12 RSRP1 QPRT RAB15 GPR34 TMEM63A CYSTM1 FCGBP NCKAP5L RHOBTB3 CD74 NFKBIE SLC35F2 VSIR PRKAR2B HLA-DOA KCNJ1 GPA33 CDH24 RNF157 GIMAP1 NRP1 GPR82 LRRN1 SCN1B CD9 L3MBTL4 TCN2 TERT BCL2 CD83 GMPR SEMA6C TIPARP PHLPP2 PIR PA2G4 CLPB ZNF727 IVNS1ABP IFI44 AGAP1 CFLAR PZP TLR2 STIMATE SPAG8 UBE2E2 ABLIM1 RNF130 PLCL2 TBC1D2 PMEPA1 ERN1 SLAMF6 LOC728743 GCSAM IFI27 MITF SPMIP8 ADGRG5 MTCL2 SPOCK2 APLP1 RADIL EIF5AL1 LAX1 THEMIS HOMER2 CHMP3 SHROOM1 TNRC6B FBXL17 MT1G MTHFD2 THRA SBSPON TRPV2 SELENOI KLRF2 KIAA0513 SLC1A7 LY86 STC2 FCGRT SLC41A2 PPP1R14B HLX LMAN1 ZNF880 C1R CYP4F22 FOXP4 CCDC92 SELENOS HPGD FAM162A ZNF844 GPRASP2 HDIP1 ZNF829 ZNF773 LONRF3 ATAD3C COLQ STARD8 COMT PRRG4 PLA2G6 TMEM97 MMP24 SMPDL3B CCDC85B ROR2 DMD ZNF575 CFAP45 PCBD1 NR1D2 SCARB1 HYCC1 SLC16A8 CATSPERE ZNF112 RAG1 ARHGAP10 SLX4IP HAAO ASCL2 EPHB6 RXRA NEURL1B PDIA4 CDK6 HSP90AB1 PGM2L1 EPB41L3 ANXA9 BCAR3 ZNF501 OSBP2 FSCN1 SCIN ZNF396 PYGL MYL4 KISS1R SHF ZNF512 SNRPF SQLE ZNF17 DYRK2 ASIC3 KIF2A ISG20 PRF1 IFI35 DCUN1D3 IQGAP3 PTPN13 GPRIN3 AMIGO1 FAM117B TGFB1 SPNS3 CDH2 C3AR1 ZNF585A PDCD4 XPC PROB1 SRGAP3 NBPF19 GIGYF1 H1-0 A2M OXCT1 IFI44L MGAT5 TBC1D14 KIAA1614 EML2 SPAG6 ZNF302 KLHL24 ZMAT3 CLUH BST2 ZXDA MZB1 ZNF354A FLT1 KIF13A TLR1 RHOU MMP9 HLA-DRB5 USP6NL BASP1 ZNF577 BAIAP2L2 TCEAL3 ADAMTS1 LILRB1 MYO15B ANGPTL4 IFITM10 CD8B2 COL11A2 MAK16 PIGA PFKP CLDN12 ZFP28 SLC15A2 HVCN1 COA7 PLEKHA5 RGS17 STX11 ZBTB20 SCML1 ARAP1 CLEC4F NEURL2 PFDN6 PPIL1 MACC1 RAB34 CAVIN3 FAM193B FYN ECE1 B3GNT9 PROZ KCNN4 SCARF2 ZEB2 KLF7 ETNK2 ATP8B4 ABHD15 ACVR2A HLA-E ANKRD12 ARAP2 L2HGDH RNPC3 UCHL1 FCRL6 ZNF610 ERP29 ZNF469 YBX3 ANK2 MSC SLFN11 ZNF471 FMO4 ETF1 DNMBP ZBP1 WNT8B DRC2 SHC4 PRSS21 GLI3 LDHD FAM241A CCNJL ELOVL4 THBS1 ZDHHC7 RAB27A DBP SLC16A9 DACH1 ZNF583 FBP1 C22orf15 RASA1 FBXO34 RAPGEF5 RUNX2 MPZL3 PSMB2 STX3 TGM2 EFHC2 TRABD2A ZNF568 PLP2 GRAMD1B VDR PRR29 BYSL RHOB CA8 RDX SLFN14 CD6 ALKAL2 RGS6 HSPA5 LRRC2 CAMKK1 ABAT LGALS9 LYPD3 MGAT4A YPEL4 L1CAM PPP1R13B ZNF383 ANKRD18B NDRG2 MTCL3 INSIG1 RASD1 AEBP1 TENT4B AASS SUSD3 ACOXL PSMD3 IGF1R SPDYA CCNA1 THBS4 PPFIBP2 MTX3 ARG2 CROCC RAB3D PRELID2 JAKMIP1 FHL1 ZNF154 TMEM220 HIVEP3 ZNF181 RFK ADAMTS10 DTHD1 TNFRSF18 CCT5 SGCB CREBRF GNA15 XRCC2 PELI1 LRRC75A GRK3 RNF43 SLC1A4 EVL SVIL TRAF4 SLC60A1 USP35 PTPN3 DUSP1 PHF5A GPAT3 GZMA KCNK12 FAM227B ARID3B LBH OPRD1 AP1S1 SUN1 ZNF285 PLXNA2 NUDT7 TMEM80 WDR54 WDR93 DOCK3 CRYBG1 SIX3 VASP LONRF1 PEPD ZNF506 GPR63 ATF3 KLHDC8B YJEFN3 PCF11 VSTM4 ZNF527 DNAH11 MST1R XPO5 STEAP1 CASS4 FOSB P2RY1 PTGDR DOK7 NAMPT APOBR CHAC1 NPHP3 CCDC152 TMEM91 CPPED1 STAT1 TANK CPNE2 CAMK2G CYTH3 MAMLD1 ABTB1 DENND5B FURIN OAS1 ACTG1 ABCB1 EPB41L4B FAM110C TUSC1 IDH3A SNX30 ACTB PRDX2 COXFA4L3 POTEE TET3 SPATA24 ZNF605 PHOSPHO1 FSIP1 PCMTD2 P4HA2 CD84 THAP9 ARAP3 CDCA7L AFAP1L1 TIAM2 MCOLN2 FN1 SLC7A11 G0S2 ERV3-1 GCA CIB2 ZNF211 CD79B TCF7 CCDC191 RMDN2 MLLT3 AMOT SEMA5B ZNF250 ZNF75A SERPINB1 C8B ADGRG1 BCL2L11 RIMKLA MLXIP TSR1 CSF1 ANKRD53 TSHZ1 MXI1 GALNT6 RASSF2 OGFRL1 DNAJC5B CYP26A1 ACSL4 NLN BPTF DTX1 POC1B PTPRB CCDC144A GPR25 GPR35 FOXP1 HOXB6 CD4 FST TPRG1L FTL ARHGEF17 CHN2 FBXW4 ILDR1 ACOT11 OSBPL6 SLC1A5 HNF1B GSAP TMEM86A JAG1 CCDC6 HLA-DMB ODAD3 XCL2 CTSF MCL1 CD320 SIDT2 MTMR3 PWWP2B ALDH1B1 GLB1L3 ST8SIA4 SORBS3 ZNF595 MCF2 ZNF875 DAB2IP ZSCAN18 CD40 TNFSF9 ZDHHC9 TAGAP NCKAP1 HMGXB3 DNAAF11 SNAI3 LAMP3 PINK1 KCNA3 MYDGF SH3TC1 ZC3H12C VARS1 TUBA4A CABLES1 COL23A1 B4GALT6 TIGIT NLRP7 GSN MINDY2 ALDH1L2 TLE1 DIP2C NCF4 INAVA CYTIP GRAP VAX2 RBFOX2 PGD NOXA1 FCMR SPTSSB HIP1 DNAH10 TUBG2 SPTLC3 CDCA7 RNF135 PIP5K1A TCEAL1 LIAT1 BIN1 TCP11L2 OLFM2 TNFAIP8 CELSR3 ZMAT1 FAM209B RNF207 EIF2AK2 DLG5 MOB3B ACTA2 GLI1 HHEX ZNF404 LYZL6 HGSNAT AK9 BDH1 SIX4 FUCA1 ZNF354C SLC4A10 FOSL1 SMIM14 BLTP3B ZNF345 PRDM1 ITPKB HMGCS1 EXPH5 TRPA1 NFE2L3 SQOR GLCCI1 DNAI3 MRPL12 ITPR1 ORAI2 CHST13 ZNF30 IDUA DNM3 SBK1 DENND11 TMEM178B TLE4 ST3GAL4 ZNF267 NPTXR ZNF266 DPEP2 AIFM3 RHPN2 GZMK CERCAM FGFRL1 ZC2HC1A LGALS3 TULP4 HSPB6 TMEM154 TLR3 TRIP6 GIT1 PSMB8 MMRN1 CLYBL TDRD7 FGFR1 S1PR5 SOCS2 FAXC PCYT1B ADGRL1 SMARCD3 FAT2 PRR5 KLF1 MRAS IL27 MSMO1 SHISA2 IGFBP7 ZNF582 PGAM1 FAIM2 CCDC141 HHLA2 MRC2 MRM1 VWA1 ICAM1 ARMH1 ITGAE ZNF713 IRF5 ATP10A DHTKD1 SENP7 PLXNA4 ROM1 CALN1 C3 ICAM2 ACKR3 TMSB10 IL16 KIT DPP3 XPR1 FBXL13 CNTNAP1 ADGRA3 SPMIP4 SUN2 BBS2 RASSF8 RNF145 CAPN5 SLC2A1 EML6 RGS12 WNT11 INSR TSHZ3 BLOC1S1 LRRC37B BACH2 TAMALIN BCAS4 PHLDA1 RBMS3 ZNF135 GK CCR5 GORASP1 PADI4 PTPRR INSRR MPDU1 LUC7L AHNAK ADGRG3 FCHO2 AK2 PIMREG PCDH1 BTG1 SMPD3 CREBBP MORN4 STK16 RNASE6 ZNF717 SLCO4A1 PARP14 GAPDH FZD5 PTPN14 EBP XAF1 TMEM117 HYAL3 ZCCHC14 ANTXR2 APOL6 FEZ1 JMJD7-PLA2G4B ERO1A CYP51A1 FLACC1 OCSTAMP SCUBE1 CPNE7 POGLUT2 CA11 TBC1D8 KLHL22 PFKFB2 KIFC1 STARD4 PLPPR2 CD28 MSH6 ZNF554 ETV5 ZNF439 DISP2 TUBB6 PEX5L HES6 HDAC11 KCNH3 HBP1 ANK3 ZNF32 TTLL11 TAF5L TXN MAPRE3 RESF1 STING1 GCH1 BAG3 NLRP1 HSPB1 LAYN BTN3A2 SYT11 TNFRSF25 CXCR5 DRC11 ARHGEF3 CRYBG2 MAN1C1 FAM234A PGGHG ANKRD6 ACP2 HOOK1 ENTR1 CD55 TMPRSS3 HLA-DRB1 ADCY4 RALGPS1 EPHA1 SLC43A1 LRRC8C ADAM15 KALRN SLC29A1 CDA PTGER3 ARRDC5 PHLDB2 TNFRSF8 PPA1 NAGA SLC15A4 B9D1 IL1R1 SLA2 CALHM6 PSMA8 SLC39A8 FLNA CENPW SPCS3 DAAM1 PRDX1 ODAPH HLA-DPA1 ZNF382 RBMS1 PLCB1 BICDL2 CD44 POPDC2 BCAT2 FZD3 PDGFD DNAJC18 TGFB3 RGS2 SORL1 KLRG1 HSPBAP1 NECTIN1 DIXDC1 TSGA10 PLEKHA1 HGF PDK2 PARVB SPTBN5 NCR3LG1 CXCR4 CCDC181 MUC1 PSME2 VNN2 MX1 VSIG10L ARMCX1 ZNF222 PPP1R13L ZNF790 CAMK2N1 ZBTB32 PAXX CDKL1 CALR KLRB1 JUNB MT1E KDM6B SLC29A3 ZNF799 FOXD2 CES3 CLPP SORD NIPAL4 GPLD1 SERPINA1 BANP ZNF559 LRRC8B FMNL2 MRTO4 GOLM1 BTBD2 SMIM10 CTSG XBP1 ZNF737 LRRC8D PTPRK DPP4 LSR PDE6G PLXNC1 SLC16A1 TP53I11 ADGRL2 GAS7 TM7SF2 RNF213 OBSCN ENPP3 HLA-DPB1 B3GNT5 BAZ2B TNFRSF10D TRAP1 CLN3 RRP12 GBP1 GPR183 GINS2 ANKRD28 SOD2 LAP3 OAS2 PDE4B PTP4A3 RAB37 NEIL1 SEMA6D KIAA1549 ZNF596 MAMSTR ROPN1L CISH CYP7B1 STAT6 FOXB1 ATP8A1 SPON2 RPH3AL DGKD DHCR7 PNRC1 ZNF649 NATD1 DGKG ST6GALNAC6 HYOU1 CALCOCO1 YPEL3 CUX1 TBCD HMSD YPEL2 SOCS3 RFC2 CLNK MPP7 ANXA6 SLC27A2 HHAT SLC9A7 PROX2 DDIT4L DUSP5 UTS2 DUSP6 GBP5 LDHB RIMBP3 TALDO1 RGPD2 SARAF BOK BAX C1QL1 LEF1 RTL5 MS4A7 NOTCH2NLC RHOBTB2 CDKL5 SLC27A1 PSAT1 CLEC9A URB2 SFXN2 ZNF853 CAMK1D CA13 KIF27 GSTM3 JHY NAA80 CCR1 SLAMF8 NBPF12 TRPV3 ADRA2B HMGCR SLC6A16 CGAS ZNF540 DENND5A INF2 SLC7A5 ZNF683 TPD52 ANXA2 KCNK5 QPCT SLC11A1 IGFBP2 KLHL6 KLF13 KRT81 AHDC1 ZNF485 PLEKHA7 IKZF2 SLC2A8 SARDH DHRS12 LRRC59 VAV3 CTSO RGS9 ISG15 STK33 EPHA4 FAT4 C1orf21 HEATR4 ZNF331 LMNB1 VWF PTGFRN CREG1 LRRC46 TMEM71 UNC45B RGL1 PLS3 MYO1A PREX1 ZNF667 SIRT4 FAH ACACA LTBP3 CTLA4 TPI1 MKKS CDYL2 FAM131B AXL CNIH2 ZNF77 RPTOR TCFL5 PSPH ESM1 CTSH DDHD1 ZNF831 PCK2 CDH23 IRAK3 SPRY2 IL12A RAB11FIP3 AZIN2 BICRA SH2D1B SOS2 NOL3 ZNF607 B3GNT2 LHX4 ABCG1 NBEA FAM229A C6orf163 TGFB1I1 GLIPR2 DPF3 MPZL2 KSR1 CCDC47 CASP6 COL6A3 NDNF PRELID3A STARD13 NFIA KIF5C HSH2D FDPS ALCAM NTRK2 NBPF11 NEK8 RHOBTB1 ZC3HAV1L LRRC43 DHRS2 PPP3R1 HSPA2 NOB1 LEPR ZNF792 SPATA6 TXNDC17 ABCD2 DLL1 PTTG2 PLEC PLAC8 MPI PHACTR2 EPAS1 RETREG1 ENG SLC17A9 NBPF15 PRDM11 RELL2 ZNF470 TMEM169 PIM2 BCL6 IGSF3 HOXB5 SCARF1 EXD3 FMC1 IGSF6 GZMM PRKCZ EPB41L2 ING4 PNP AP2B1 DOCK9 ZNF836 PPP1R8 REEP6 RBBP9 OAS3 IRF4 HDAC7 MEX3B CFAP54 EHF GARS1 CLU DRAM1 GAR1 ZNF566 CHD7 CCDC73 VWA7 IQCE ZNF347 GPR153 HMOX1 GPR132 GBP4 TARS1 RAB19 PTGES NBPF20 SLC2A11 TMPRSS6 SLIRP AVPI1 EGLN3 IL2RA PTPN4 NECTIN3 ZNF10 ZNF528 NBPF1 ZNF578 TYMP MATK RASA3 BMP2 RET CLIC5 PHC1 ZNF862 DNASE1 PTPN12 ITM2B VAT1 ZDHHC11B HELB ACTN1 LTB PAICS CD274 C1orf162 AKAP19 ZNF429 HMBS ITM2C ABCA2 AIFM2 GPI FERMT2 NAP1L3 MYO18B NPTX2 PEAK1 CKB SRSF12 TRIM69 OTOF ACVR1C ZNF276 PIK3IP1 TOM1L2 PFKM TANC2 THAP5 VASH1 TSC22D1 FAM9B FCN1 RFX2 MOK EHBP1L1 HLA-DQB2 ERBB2 ZFP36L1 DNAJB2 MILR1 SYNE1 NANS SLC25A45 CAPG CHRNA5 HPDL PLAT HLA-DQA2 HLA-DQA1 ANXA2R CXXC5 RIOX2 PPIB ANO9 RCN3 LTA CDC42BPG RUVBL2 SLC22A15 ZNF226 SOX18 CIB3 LTF LY9 BOLA3 SH3RF2 NCAM1 HBS1L MAPKAPK3 ADAM28 NPDC1 EML1 KRT86 NTAQ1 ZC3H12B ZNF516 ALDH3B1 HIP1R DESI1 SLC25A30 FHL3 APBB1IP VAV2 DENND3 FHAD1 MTERF2 LIMA1 NAV2 RAB13 HBEGF TPM1 CD86 CCDC30 REEP2 RALB POLA2 PFN2 CDC50B VAMP5 CCNB3 RYK CTH CCT8 IL17C ZFYVE9 KIFC3 ENTPD1 MCAM TMEM229B ZNF80 SESN3 SEC31B CRACDL ZBED3 GALE ITGB8 ZBTB4 GCHFR KCTD21 CXCL8 PLXND1 CBX7 CTRC HRH2 PPP1R15B PLK2 ZNF549 HLA-DMA C11orf65 ADRB2 LZTFL1 SERPINF1 GPR15 FBXO43 IL15RA TSPAN13 ABHD6 IRS2 HK2 RRP7A GIPR THAP8 PLEKHM3 UBL3 WWC2 LUZP1 NFATC1 MAPK3 STRIP2 SPINK2 ADAP1 TPM4 CELA1 ZNF84 SUMF1 PKM UGGT2 PRKX VAMP2 STXBP1 ECHDC3 RIMKLB PARD3 TESK2 ANTKMT ANXA5 NR3C1 ZNF441 ZNF510 NCOR2 PLAGL2 BCAT1 FUT8 ZNF223 MYO1C ELOC GFPT2 PRR5L ZNF300 TCEA2 EIF5A CPT1C HNRNPK MGAM RCC2 ERFE ZNF585B AFDN ZNF239 AIF1 CTSV GRAMD1C ZNF234 TCF7L2 POU6F1 PEG10 CGREF1 TRIB1 SGK3 TOM1 ORMDL3 BMAL2 ME1 HSPA6 FAM110B SESN1 RPL36 SMAGP ARHGAP42 AKT3 BATF3 CD200R1 GSTT2B GPRASP1 N4BP2L1 LPAR5 RCAN3 SNRPD1 DAB2 ADCY6 FAHD2B CDH17 AK4 ID3 ZNF695 ZNF350 DYSF ACSL6 SYNJ2BP OR3A1 MPP1 TNNT3 CCL3 HEG1 IL32 TLCD3A MIX23 PLPP2 MTURN GAS1 TMEM43 FAM3C LY6E SGTB IGLL1 ALDOC DNAJC12 KLRF1 LASP1NB CD3G ZEB1 UCK2 CRACR2A ACTR2 SLAMF1 G6PD SLC48A1 PALM2AKAP2 GATD3 CDC45 ZNF418 NQO1 NDFIP2 ZNF682 ZNF34 ZNF233 SERPINI1 ELL2 H4C5 DUSP3 GNAL SREBF1 NXPH4 BAIAP2 ME2 SDF2L1 SLC49A4 RGCC WIPF3 MAGEF1 SEC61G JAZF1 NIBAN2 MOCS1 PPP1R26 C12orf75 CTDSPL PDCD1LG2 ZNF835 FMO5 BBOF1 FABP5 EXO5 PDE8A TRIM39 PLAU ZNF573 LINGO2 LTB4R2 TMEM273 LDB2 NHS ZNF630 TRERF1 FAR2 ARMCX5 ZNF320 ICOS BCO2 GPR27 LDLR FADS2 ARMCX4 STIP1 JPH2 LGALS1 LOC122539214 ZNF763 SLC46A3 PITX1 ZNF433 LOXL3 MIB2 ASB9 OGDH PDZD4 DRD2 TPGS2 ACAT2 SSR3 PEX11A NCR2 ZNF284 C3orf52 ARHGAP32 ZNF175 CPED1 TKT ITGB1 MAST4 ANXA3 FGF22 ITGA2 NEK11 TNFRSF10A SIM1 NAIP NOL4L DAPK2 GADD45G TMEM200A ABL1 ALOX5 GCAT LGR6 STAP2 ZNF618 SIGLEC9 FADS1 ZNF793 CCND2 NET1 MBOAT4 BCL9L BTG3 ADHFE1 PTGIS KANK1 KLHL3 SEC24A IFIT2 ZBTB44 MRPL17 NKD1 TTC39C ZFP37 ZFHX3 ZNF879 MTMR4 AKR1C3 MATCAP1 AREG LRRC56 SAV1 PHETA1 WHAMM KRT79 ZNF215 CTPS1 MPL LIPC ARSJ POLR3G ADAM9 PRKCE PYHIN1 SOX13 CYS1 OR1A1 TGFBR3 IFI6 TREML2 NLRP6 LDLRAP1 AIM2 TESPA1 OSM SERP2 EFHC1 PECAM1 CRIP2 CCL20 DCPS STEAP1B CYP19A1 ARL3 MYB FAM53B EPYC NUDT14 PLXDC1 CSF2RB CCR3 SEMA4C ZFP82 FAM43A FBXO16 COLGALT2 ANK1 KCNA2 ZNF555 STMN3 KIF7 LPP ZNF571 CFAP298-TCP10L CITED4 C19orf81 PODXL MRPS15 TIGD7 CDHR1 LAG3 ZNF532 EGR3 SBF2 ZNF671 SLC16A3 CNTLN APBA2 PLEKHB1 P3H4 NAGS PACS2 GZMB ANKRD33B CFH CTSC TRIM46 UBE2L5 CNN2 CDKN2C YWHAG DMRT2 COL6A2 ADGRB2 BAIAP3 PRKCD TIPIN OTUD7A CBS NHSL2 ZNF221 SLC44A2 MYO5B CYSLTR2 NEFH HDAC5 MED14 CD19 CHCHD10 ZNF776 ROBO3 CD300A SCIMP KIF26B ZNF665 CBX4 SEMA7A PROK2 RCC1 IFNAR2 GNPDA1 TNFSF10 GNB4 MMP25 TFEC YWHAE BTN3A3 BMP8A NOM1 ISL2 DENND10 RAB40B STYK1 TMSB15A HECTD2 CIITA LOC102724200 DYRK3 NLRC5 SCML4 DIP2A CHODL UPB1 TRIB2 ABTB2 PDIA5 ZKSCAN7 ENPP1 AK5 CCL4 YAE1 DNMT3A NKD2 AGK ZCCHC18 SREBF2 TOX MANSC1 RAB11FIP4 RHOXF1 ZFR2 C1QTNF6 TXNIP CLN8 MAGED2 MN1 CLTCL1 DAPP1 ARL5B SLC7A1 CCDC146 CASK DGKH PPAT AXIN1 KCNMB4 NEK3 ACY3 RUNDC3B TNS4 ZNF502 MPZL1 ZMAT4 TFRC ZNF91 CATSPER1 NME1 ENO1 PWWP3A ACTR3 SLC9A5 PSMA3 LSS PROCR APOO PDLIM1 AGPAT4 GIMAP7 ITGB4 TTLL10 PCID2 TBC1D16 C7orf57 ZNF606 EAF2 MYBL1 LLGL2 APBB2 WSCD1 TTC3 PDF RASGEF1B METTL24 TRANK1 ZNF287 ZNF626 APLP2 TCEA3 CLK4 LRFN1 POPDC1 HSPA1A TTYH3 GALM GFOD1 ITGA4 GEM IL7R ZNF786 C2CD2 CHST2 ZSWIM1 MRPL54 XKR6 C21orf91 NMT2 PDGFRB PYROXD2 MORN3 GPR18 WWTR1 PYDC5 HSD17B11 CAND2 EFR3B ZNF318 CLIC3 EVA1C ERICH3
